Source: Rummagene, which extracts columns of genes from supplementary tables. Genes are given as human symbols even where the study used another organism, and not in the table's order.

Genes (220): ABHD2 ACER2 ACTN1 ACVR1B AGRN ALYREF ARF4 ARL4C ARPC5 ATF5 ATF7IP2 ATG12 ATP1B1 ATP5MC1 ATP5PB ATP5PF B2M BPHL CCAR1 CCL17 CCT8 CEACAM1 CEBPZ CHCHD10 CHRM4 CIB1 CLDN10 CLIC3 CLIP1 CLNS1A CMPK1 CNN2 CNPY2 CNTN2 CNTNAP2 COL1A2 COL4A6 COMP COX5B CXADR CYB5R3 CYTIP DAD1 DBP DCTPP1 DEGS2 DKK1 DMP1 DNAAF10 DOCK1 DPY30 DSC3 DTWD2 EDN2 EIF4B EIF4G1 ELOVL5 ENPP5 ERCC1 ERGIC1 ERMN F2RL1 FABP7 FAM53A FAT1 FHL1 FKBP1A FOSB FOXJ1 FUCA1 FUNDC2 GALE GBX2 GDF15 GJB1 GLIPR2 GNAI2 GP1BA GSR HEXA HHEX HIGD1A HNRNPA1 HPCAL1 HSPA4 IDH3G IER3 IFNG IFT20 IGF1R IL1R2 INSIG2 IRF1 IRF3 ITPK1 ITPR1 JUN KCNC2 LAD1 LASP1 LCAT LGALS1 LGALS3BP LGMN LPL LRG1 LSM2 LTV1 MCM7 MECOM MFAP3 MFGE8 MFSD2A MGST3 MLKL MPC2 MPPED2 MRPL23 MRPS24 MRPS6 MT-ND5 MUSTN1 MYH11 MYH9 NDUFA3 NDUFAF3 NDUFS4 NEDD8 NFE2L3 NOL8 NR3C1 NSMCE2 OLR1 OSTC PAK4 PARK7 PARVA PARVB PBXIP1 PCSK1N PDE5A PDE7A PDIA4 PDPN PENK PHLDA2 PHYH PLAT PLXNA1 PMEPA1 PREX2 PRKCD PRLR PROM1 PRSS23 PSEN2 PSMB6 PSMC1 PSMC5 PTK2 PYGL RAB9A RARS1 RBBP4 RBL2 RCHY1 REEP1 RNH1 ROGDI RPL32 RPL34 RPL37 RPS27A RPS9 RUNDC3A S100A1 S100A10 SERF1A SERP1 SERPINF1 SGK1 SHC1 SLC23A2 SLC2A1 SLC30A3 SMARCE1 SMDT1 SNX10 SOCS2 SOD1 SPAG5 SPI1 SPTAN1 SSR1 STMN1 STMN2 STON2 SVBP TCF12 TFF3 TGIF1 TLE2 TMEM140 TMEM154 TMEM63C TMOD1 TRAT1 TRIM32 TRIP10 TSHZ2 TUBA1B TUBB4B UBB UBE2E1 UBE2I UQCRQ VBP1 YRDC YWHAH ZEB2
Column: pnas.2322203121.sd15.xlsx-Sheet1-Unnamed_96

Genes (221): ABHD6 ACADVL ACVR1C ADGRE1 AHR AIF1L AQP11 AQP3 ATG2A ATP1B1 ATP5ME ATP5MK ATP6V1D ATP6V1F ATXN1 B9D1 BAD BAG1 BAK1 BEX1 CACYBP CALD1 CALML4 CALR CAPNS1 CCDC167 CCL22 CCND1 CD24 CDC45 CELF2 CEMIP CFDP1 CHST2 CISD1 CLDN4 CLIP4 CMA1 CNFN CNTN4 COL2A1 COL3A1 COL9A2 COX6A1 COX7B CPE CRIP2 CTSC CTSZ CXCL1 CXXC4 DCXR DEF6 DLG4 DOCK11 DUSP19 EFS EIF1 EIF4G2 ELOF1 EPAS1 EPHA4 EZR F11R FAM162A FBXO36 FEZ1 FKBP11 FLRT3 FOXE1 FRMD4A GAS6 GCH1 GDNF GP9 GPA33 GPM6B GPX1 H1-0 HDAC9 HJURP HMOX1 HSPA1A HSPA4L HTR7 HTRA1 HYPK ID1 ID3 IDS IFITM3 IFNGR1 IMMT IQGAP2 ITGA4 JARID2 KDELR3 KDM1B KLF2 KLK11 KRT20 LBR LCN2 LCP1 LHB LMNA LRRC1 LSS MAGT1 MAK MAL MAPK13 MED10 MEOX1 MET MFAP4 MGST1 MNAT1 MPC1 MPZ MRPL52 MRPS6 MT-ND3 MYBBP1A MYF6 MYO1C MYOC NACA NDUFA5 NECAP2 NEDD4L NFKBIA NMT2 NPC2 NUP37 ODC1 PACSIN2 PAFAH1B3 PDPN PDZK1 PEX11A PFKFB3 PFN1 PHIP PHLDA1 PIDD1 PIN1 PLA2G10 PLET1 PLXNA2 PNRC1 POLD3 POLR1C POLR3K PPIB PPP2R2A PREP PRKCE PSMC2 PSMC6 PTPN21 RAC2 RAD23A RCN1 REEP6 RFX3 RGS10 RPL36A RPL4 RPN1 RPS20 RPS6 S100A16 S100A6 S1PR3 SCN7A SEC62 SELENOF SLC2A1 SLC30A10 SLIT3 SNRPG SOD2 SORD SOS1 SSR2 STMN4 SUMO3 SYT11 SYTL4 TAGLN2 TCF20 TEAD2 TIMP3 TLE1 TLE3 TLR3 TM6SF2 TMED3 TMEM176B TOPBP1 TPX2 TSC1 TSC22D3 TSPAN3 TTLL7 TTN TTR UBB UBE2N UBE2W UCHL3 UNC80 UPF3B VAPA VBP1 WDR43 YWHAZ ZBTB16 ZFP57 ZNF239
Column: pnas.2322203121.sd15.xlsx-Sheet1-Unnamed_97

Genes (220): ACSL3 ACTG1 ACVR2A AGPAT3 AKT1 ANGPT1 AP1S2 APBB1 APLNR APOC3 ARHGEF26 ARPC1B ASB4 ASCL2 ATG9B ATP1B1 ATP5MG ATP5PO ATP9A BACH2 BAX BLOC1S2 BMF CA6 CAMK2N2 CAT CCDC18 CCL5 CCNG1 CDH1 CDKN1A CFL1 CITED2 CLIC1 CLTB COL5A1 COLEC12 COPZ1 CORO1A CREB3L4 CRIPTO CTDSPL CTNNB1 CTSL CXCL2 CYCS DALRD3 DNAJC3 DOCK6 DOT1L DUSP4 DUT DVL1 EARS2 EDEM1 EEA1 EIF3M EMILIN1 ENSA EPOR ETFA FAM114A1 FERMT2 FHL2 FKBP2 FNDC5 FOXD2 FRAT2 FUNDC1 FZD1 GABARAPL1 GADD45G GCLM GHR GLTP GNAI2 GPR68 GPRC5B GRHPR GTF2E2 GUK1 H2AX H4C4 HAAO HDAC3 HDLBP HNRNPA1 HSPB1 HSPE1 HTRA1 IFITM1 IFNB1 ITGA3 ITIH3 JUND KATNA1 KHK KRT8 LAMA1 LAMP1 LCT LDHB LHX1 LIMCH1 LMNA LOXL1 LYPD1 MAFF MAL2 MAN2B1 MAZ MBP MCEE MFAP5 MICB MLF1 MNAT1 MOXD1 MPC1 MPZL1 MRPS28 MSI1 MSRB1 MT-ND2 MTA1 MTHFD1 MYBL2 MYL12A MYOD1 NCAM1 NDUFA5 NDUFB7 NDUFS4 NFKBIA NGEF NHERF1 NME1 NME7 NPC2 NR4A1 NUDC ODC1 PABPC1 PAX2 PDLIM1 PEBP1 PEG3 PLAC1 PLSCR1 PLXNA3 PNLIPRP1 PODXL POLR2M PPIB PPP2R2C PRKAB1 PRKCG PRSS50 PSMA2 PSMA6 PSMB6 PSMC3 PSMD1 PTOV1 PVR RAB15 RAB20 RAB25 RBPMS RCOR2 RNASE1 RPA1 RPL18 RPL27 RPL39L RPS14 RPSA SAPCD1 SCAMP2 SCG5 SEC11C SEL1L SELENOH SERINC3 SFN SH3BGR SIPA1 SIRT2 SLC30A5 SLC39A5 SLC7A9 SP1 SPATA19 SPP1 SRM SSRP1 ST6GALNAC4 SUMO1 SYT11 THEM4 TKT TLE4 TMED2 TNFRSF1A TPBG TRIM24 TTC39B TUBB4B TXNIP UHRF1 UQCC2 USP51 VCAM1 VGF VIM WDHD1 WFDC1 WWP1 XDH ZEB2
Column: pnas.2322203121.sd15.xlsx-Sheet1-Unnamed_98

Genes (216): ABHD2 ABHD5 ACAA2 ACO2 ACVR2B AMN1 ANXA4 APOC1 APP ARAP3 ARHGAP10 ASCC3 ASPNAT ATP10B ATP5F1C ATP5F1D ATP5ME ATP5MG ATP5PF ATP6V1D BANF1 BCAM BCAS2 BCL2 CALD1 CCDC34 CD37 CD47 CHCHD10 CISD1 CLDN10 CNBP CNFN COA3 COL6A2 COLGALT1 COMP CORO1B COX7B CPE CXXC4 CYP2S1 CYP51A1 CYSTM1 DBI DBNL DDAH2 DDC DDX39A DHRS4 DIPK1A DLD DOCK11 DOCK8 DSG2 DTL DUSP6 EFEMP1 EFR3B EGF EIF2S1 ELF5 EPB42 EPCAM EPHA1 EPHA3 EREG ERLN FAAP20 FABP6 FKBP1A FLI1 FOSL1 FYB1 FYN FZD4 GHSR GNAI3 GYG1 HADH HDAC4 HELLS HMGN1 HMGN2 HNRNPA2B1 HSPG2 IFNAR1 IL17RA IL17RE INKA1 IRS2 ITGA2B JAG2 JUNB KIF11 KLF4 KLHDC3 LACTB2 LCK LDHA LEMD1 LIF LPAR6 LRG1 LRP1 LSM8 LSR LTA4H MAGT1 MAL2 MCFD2 MCM5 MCM6 MED12 MED4 MFGE8 MOSPD3 MPC2 MRE11 MRFAP1 MRPL33 MSI2 MT-ND5 MTREX MXRA8 MYADM MYC MYO6 MYOG NACA NCF4 NEDD4 NEFH NR2F2 NR2F6 OSMR OSTC P4HB PA2G4 PATZ1 PCBD1 PEBP1 PEBP4 PERP PIH1D2 PLXNA4 PMEPA1 PNRC1 POU3F1 PPARD PPID PPIL2 PPP2R2B PRKAB1 PROM1 PROM2 PSMC4 PSMD2 PSMD8 PTEN PTK7 PTMA PTPN6 PTPRC PTPRCAP RAC2 RAP1A RBM38 RGMA RGS2 RHOB RNF149 RORA RPA2 RPL36 RPS2 RPS27L RPS28 RPS4X S100B SDCBP SEMA3B SERINC3 SGCD SH3BGRL3 SLC7A6 SMAD7 SNAI1 SOX4 SPNS2 SSBP4 SYPL1 SYT4 TACC3 TCEAL9 TCERG1 TIMM10B TIMM8B TIMM9 TMED2 TP53 TRIB3 TRIM29 TRPS1 TSPAN8 TUBA1C TUBA4A TUBD1 UBC VCAM1 VEGFC VWA5B2 WDR53 XPO1 YRDC ZDHHC22
Column: pnas.2322203121.sd15.xlsx-Sheet1-Unnamed_99

Genes (221): ABCB9 ACVRL1 ADGRF5 ADRM1 AFF2 ALDH2 ANAPC13 AP2A1 APP ARHGAP11B ATF5 ATP13A2 ATP1B1 ATP5MC1 ATP5MG AVPI1 BAG1 BATF BCL2L1 BTG1 CACNA2D1 CADM4 CASP6 CCDC66 CCP110 CD44 CD47 CD52 CD63 CD81 CDK16 CDK2 CENPA CHCHD7 CHD3 CNTN1 COL8A2 CORO6 COX5B COX6A1 COX6B1 COXFA4 CPB2 CREB1 CRELD2 CSRP2 CST3 CTXN1 CUL1 CXADR CYTIP DACH1 DNAJB1 DNPEP DOCK9 DRAM2 DUSP1 DYNLL1 E2F4 EIF4EBP1 ELAVL2 ELOC ELOVL5 ERBB2 EZR FBN1 FERMT1 FLNB FLRT3 G2E3 GABARAP GJB2 GLUL GMFG GNG5 H4C3 HADHB HBZ HCCS HDAC5 HIF1A HMGB1 HNRNPC HSBP1 HSPA5 HTRA1 IDH3A IFNAR2 IFNGR2 IL10RA IL1B INSL6 ITGA7 ITGB1BP2 KCNAB1 KIF18B KIF5B KLF8 KNL1 KPNA3 KREMEN2 KRT18 KRT8 KRTCAP2 LAMC1 LEFTY2 LGALS3 LGI4 LMNB1 LTA MAGEA3 MAK16 MAL MAN2B2 MAP7 MBOAT1 MCM6 MEPE MFSD11 MGP MIEN1 MPC2 MS4A10 MSH2 MSH5 MT-CO1 MTA3 MTF2 MXRA8 NAALAD2 NACA NBEAL1 NDUFA1 NDUFA7 NDUFC1 NECTIN3 NEK2 NELL2 NFATC1 NKX2-1 NPM1 NPM3 OAS3 PCDH7 PF4 PLA2G12B PLLP PLXNB1 POLR3K PRDX2 PRLR PRPF3 PSMB2 PSMC5 PSME1 PTBP3 PTGR1 PTOV1 RAF1 RANBP1 RASL11A REEP5 RHOU RPA3 RPL11 RPS12 RPS13 RPS6KA3 RPS8 RRAS RRBP1 RXRG S100A8 S1PR1 SCARB1 SEC61A1 SFPQ SFT2D1 SGK1 SLC25A3 SLC39A5 SLC39A8 SLC67A1 SMAD4 SNAI2 SNRPE SORBS1 SPPL2A SPTA1 SPTB ST3GAL5 SUPT5H TAGLN2 TEKT2 TES TFAP2D TMA7 TMEM176A TMSB10 TNNT2 TNRC6A TPD52 TPGS1 TPM2 TPX2 TRAM1 TRIM25 TSC2 TSC22D4 TVP23B U2AF1 UAP1 UBE2L6 USP28 VEGFA VEGFD WDR26 WNT5A YBX3 ZBTB5 ZFPM2
Column: pnas.2322203121.sd15.xlsx-Sheet1-Unnamed_100

Genes (211): ABCB10 ACKR1 ADGRL2 AMHR2 ANAPC11 ANXA1 AR ARL4A ASS1 ATF4 ATP1B1 ATP5PB ATP5PF ATRX B4GALT1 BIRC5 BUB1 CACNA1B CAMK1 CASP3 CCDC34 CCN1 CDC25B CDCA7 CDCA7L CELSR1 CENPW CFAP58 CHCHD10 CLCN5 CLDN11 CLEC7A CNN2 COX20 COX4I1 COX5A COX7B COX8A COXFA4 CPQ CRB3 CREB3 CREG1 CRHR1 CSRP1 CTSL CYP4F2 DAB2 DAP DCP1A DCXR DGUOK DKC1 DNAJB1 DRAM1 DRD5 DSC1 DTYMK EDN3 EGFR EIF2S2 ELAVL2 EPHX1 ERCC1 ERG ERP44 ETS2 ETV4 FBN2 FTH1 FUT4 GALNT4 GAPDH GCSH GJB6 GLUL GPM6B GRB7 H2AZ2 H3-3B H4C11 HDAC7 HES6 HMGA1 HNRNPK HSPA12B HSPA1A HSPG2 ID3 IER2 IL21 IL4R IPO5 IQGAP1 ITGA5 ITGA8 JARID2 KIF3C LAMA4 LGMN LHFPL6 LIF LITAF LPAR1 LSR LTB4R LYN MADCAM1 MAGEA6 MAGED1 MAGED2 MAP3K2 MAT2B MBTD1 MED19 MERTK METRNL MGST3 MIF MMRN1 MNX1 MPC1 MTF2 MYL12A NENF NFIL3 NGF NME4 NUCLEOLIN NUDT1 NUMA1 NUP37 P4HA1 PFKFB3 PHF3 PHF6 PLA2G15 PLXNB2 PNKD POP5 PRSS8 PSEN1 PSMC6 PSMD3 PSMD7 PSME1 PYCARD RALBP1 RAP1B RASSF4 RBBP7 RBM47 RBMS1 RCN1 RICTOR RIOX2 RLIM ROCK1 RPS21 RPS27A RPS3 RTL4 SAT1 SEC11C SEC61A1 SELENOM SEMA6D SERF2 SGK1 SHISA4 SLC25A4 SMIM22 SNW1 SOD1 SOX12 SPINT2 SQSTM1 STK17B STYK1 SUCLG1 TARDBP TEX15 TGFB2 THBS2 TIMM8B TIMP1 TM7SF2 TMPO TMPRSS4 TNFSF8 TNRC6B TPD52 TPGS2 TPM4 TRIM22 TRIM9 TTR TXNL4A UBE3C UGCG UQCRQ VIPR1 VPS28 WDR12 WNT10A YPEL3 YWHAB ZDHHC21 ZFHX4 ZFP36 ZFP36L1
Column: pnas.2322203121.sd15.xlsx-Sheet1-Unnamed_101

Genes (150): ACTB ACTN2 ANXA4 AP2S1 APRT ARSB ATP1B3 ATP5F1C ATP6AP1 BIN2 BMP6 BMPR2 BRME1 BTG3 CCN2 CCND1 CD34 CFB CLPS CLTA COL5A1 COLEC12 COX7A2 CPS1 CRLF1 CRMP1 CXCR4 CYB5R3 CYCS DDX39B DEFB1 DLST DMRTB1 DNAJB9 DSP DYNLT2B ECH1 EFNA1 EFNA3 EIF5A ENG ERH FGF2 FGFR2 FGL2 FJX1 FOLR2 FTL FUS FZD2 GADD45G GIMAP6 GNAI1 GPR183 GPR65 GSPT1 H2AZ2 H4C6 HDAC9 HES1 HLA-DOA HMG20A HNRNPL IFIT1 IGFBP2 IL20RB ITM2B JUNB KLF6 KRT18 LAMP1 LAPTM4A LMX1A MANF MAPK7 MAPK8IP1 MAPRE1 MECOM METTL5 MGST1 MICU1 MMP15 MMRN2 MRTFB MSN MTHFD1 NCAM2 NEFH NFXL1 NHP2 NUP85 OCIAD2 ORC1 PDE6D PHGDH PLAAT3 PLK3 PLXNB3 PML PNPT1 POLA2 PPP1R3C PPP2CB PRLHR PSMA3 PSMD1 PSMD4 PSMD9 PSME1 RBPJ RELA RETSAT REXO2 RGS10 RNF128 RPL18 RPLP2 RPN1 RPS19 RPS27A RPS28 RRM2 SCAF8 SELENOM SELENOS SEMA3C SERF2 SFN SHROOM2 SMAGP SMDT1 SNRPB SNRPG SOX9 SPOCK3 SRSF1 SVEP1 TFRC TLE3 TMBIM4 TMC4 TNRC6C TPT1 TSC2 TTBK1 UBE2J1 UPP1 VIM WNT4 ZFP36L2
Column: pnas.2322203121.sd15.xlsx-Sheet1-Unnamed_102

Genes (149): ACACA ACOT13 ADH5 ANAPC11 ANXA1 ARHGAP31 ATP2B1 BRCA2 BTC CEBPA CEBPB CFDP1 CIAO2A CIMIP2C COBL COL1A2 COL4A6 COTL1 CRTAC1 CRYAB CSF1R CTNNA1 CYFIP2 CYTIP DDR2 DHX58 DPYSL4 DTNBP1 DUT EFNA3 EGR1 EIF5B ENPP3 ENTPD7 EXTL2 F11R FEN1 FKBP1B FKBP3 FKBP4 FMO1 GABRA2 GADD45B GAPDH GINS3 GM2A GMDS GNB4 GPR12 GPX2 GRB14 H4C14 HEPACAM HLA-DRA HNF4A HNRNPA2B1 HSP90AB1 ICAM4 IDH2 IGFBP2 IGFBP5 IL2RA IMP3 ISCA1 ITGB2 JAK2 KCNK1 LDHA LGALS1 LHX9 LITAF LOXL1 LPL LRRC4C MAGED1 MAGED2 MAN2A2 MAPKBP1 MCEMP1 MEP1A MGAT4B MLLT1 MS4A7 MT-CO1 MT-ND2 NAB2 NASP NCAM1 NDNF NDUFB9 NEFL NGFR NPM1 NUP214 ORC2 PDIA6 PFN2 PGS1 PLD3 PLPBP PLXDC2 PLXNC1 PPP2CA PSMC3 PSMD2 PSMD5 PTTG1 RABIF RETN RIN1 RPL3 RPL34 RPLP1 RPS10 RPS17 SATB1 SDHA SERINC2 SERPINA6 SFN SIRT6 SKP1 SLC17A1 SLC1A5 SLC39A5 SLC7A5 SMAD3 SNRPC SOD2 SPEN SYT8 TGFBR1 TIMM13 TIMM23 TMED10 TMED5 TMEM79 TOP2A TP53 TRIM54 TUBB3 TUBGCP6 VAPA VAV2 VHL VPS4B WEE1 XBP1 ZFP36
Column: pnas.2322203121.sd15.xlsx-Sheet1-Unnamed_103

Genes (149): AAAS ABCA3 ACADM AK4 AOC3 APOC1 ATP1A2 ATP5F1D ATP5PF BCAT2 BID BIN1 BOLA3 BTG1 CCDC150 CCT5 CD2AP CD48 CD83 CEL CLDN7 CLSTN3 CMTM8 CRYBA2 CSF3R CTCF CTSB CYRIB CYTH2 DAP DMPK DNALI1 DYSF EFNA1 EFNB1 EIF4EBP1 ENPP4 ETF1 F3 FADS3 FANCA FHL2 FTL GABRA4 GADD45B GM2A GRIA2 GRK4 GRN H4C12 HMGB2 HOXB13 HRG IGF2R IL22RA1 JAK1 KDELR3 KIF13B KRT1 KYNU LGALS3BP LIPE LRRC57 MAGED2 MAPRE2 MCM4 MET METRN MLPH MPP2 MPPED2 MRTO4 MSMO1 MSN MT-ND4 NDUFA2 NDUFA7 NEBL NEGR1 NELL1 NFYB NINJ1 NPY5R NR1D1 NUP107 OAF ORC4 P4HB PCBD1 PDGFRB PDIA4 PDZK1IP1 PERP PIAS3 PINK1 PLXND1 PPP1R15A PPP2R1A PRDX4 PSMD2 PSMD3 RARA RHOC RPL15 RPL23 RPL31 RPS15A RPS26 RPS6KB2 RRM2B S1PR1 SAE1 SCD5 SCRIB SDC4 SDHB SH3KBP1 SKP2 SLBP SLC35B1 SMAD2 SMAD4 SNRPA1 SNRPN SPCS1 SPCS2 SPINT2 SPTAN1 STOM SUCLG1 SUSD5 SWI5 SYTL2 TEAD4 TGFBR2 TNC TNFRSF1B TPM4 TRPS1 TSACC TST TUBA1A TUBB UBA52 UCHL5 UQCRQ USH2A XBP1 ZNF707
Column: pnas.2322203121.sd15.xlsx-Sheet1-Unnamed_104

Genes (148): ABCB7 ACADL ACSL4 ACVR2A ADH1A AGT ALDH3B1 AR ATP5MC1 ATP5ME ATP5MK B4GALT4 BCKDHA BEST1 BMX BTG2 C8G CAMK2A CASP6 CASP8 CASQ1 CD14 CD44 CHEK2 CKAP4 CLDN11 CLDN4 CLDN7 COL2A1 COX6B1 CSF2RA CSMD1 CSRP2 CTSB CTSH CX3CL1 CYP11B1 DDX39B DNAJA4 DTNA DUSP1 EFHC1 EFNA1 EGR2 EHD1 ELOB ERO1A ESR2 ESYT1 ETS1 FGF2 FMR1NB G0S2 GAD2 GCLC GJC3 GMFG GPX8 GRID1 H2AZ1 H4C16 H4C3 HADHB HINT1 HMGB3 HOPX HRH1 ID1 IL20RA ITGA5 ITM2B KCNN4 KNL1 LHFPL6 LNPEP LRRTM1 LY6E MAP1LC3B MAPK11 MAST2 MCM7 MED31 MLXIPL MMP14 MMP3 MPZL2 MRPL57 MRPS6 MSX2 MT-ND1 MXD1 NDUFB2 NELL2 NINJ2 NODAL NR1D2 NUDT9 ODAD3 ORC5 PAK4 PALLD POLR3G PPP1R14A PPP1R15A PRKCD PSMD4 PSMD7 PTMS PTOV1 PTPRR PYGL RAB27B RAC1 RNF128 RPL10L RPL6 RPS10 RPS17 RPS27L SCN3B SCPEP1 SHC1 SIGMAR1 SLC16A1 SLC1A4 SNRPD1 SNRPD2 SOCS2 SRRM2 STON2 SULT2B1 TAC1 TALDO1 TBX2 TFDP1 THYN1 TIAM1 TMEM176B TSN UBA2 UBB UBE2D3 UCP2 UPB1 UROD WARS1 ZFP36 ZIC1
Column: pnas.2322203121.sd15.xlsx-Sheet1-Unnamed_105

Genes (145): ABCA2 ACTC1 ACTL7B ADORA2B AGT AKAP13 ANAPC13 ANGPTL2 APOC2 APOO ARFIP2 ATP5IF1 ATP6V1C2 ATP6V1F B4GALNT1 BTG1 C1QB CALM3 CAMK2B CCL20 CCNA1 CCR4 CD69 CDK1 CDX2 CEP131 CLDN16 CLDN7 COL3A1 CPT1A CSMD3 CTSL CX3CR1 DDAH2 DNAJA1 DPY30 DPYSL4 EEF1B2 EGR3 EHD2 ESCO2 ESR1 FANCF GADD45B GALE GCH1 GHITM GIMAP6 GNAO1 GPC3 GPR171 GRIK1 GSTO1 GUK1 HMGCR HOXB1 HTRA1 ICAM4 IDH2 IDH3G IFI30 IFNA2 IFNGR2 IL2 ITGAM KLF5 KMT5A LMAN2 LRRTM4 LSP1 MACROD1 MARCKSL1 MAZ MDM2 MLF2 MMAA MORN2 MRAP MSR1 MT-ND2 MTHFD1 MYL12A MYL12B NDUFA11 NFKBIA NID1 NME1 NNMT NPM1 NRP1 NTHL1 OGA P4HB PAFAH1B1 PDE6G PDIA3 PLD4 PON2 PSMB8 PSMD5 PSMD8 RBBP4 REEP5 RHEBL1 RHOBTB2 RPL11 RPL4 RPL41 RPS26 RPS27L S100A11 SDC3 SDR42E1 SELENOS SEMA3B SH3GLB1 SLC27A3 SMARCA4 SNAI2 SOS1 SPC25 SPTAN1 SRP14 STIL TACC3 TCF7L2 TCN2 TEAD2 TGFB1 TK2 TMEM50B TOMM40 TOMM70 TPI1 TRAFD1 TSPAN1 UBB UBE2A UGT3A2 VDAC1 VEGFA WEE1 YWHAQ ZIC4 ZYX
Column: pnas.2322203121.sd15.xlsx-Sheet1-Unnamed_106

Genes (140): ABHD12 AEBP1 AKAP13 ANP32B ANXA2 ANXA6 ANXA8 ARG1 ASH2L ATP1A1 ATP5MG ATP5MK BARD1 BTG2 CAMK2D CCR2 CD151 CD24 CD44 CD52 CD8B CDX1 CEBPA CEP78 CLDN7 COL4A1 COL6A3 COX6B1 CTNND2 CUL5 CXADR CYP1A1 DAP DGKH DKK1 DNAAF1 DNAJC15 DSTN DUSP26 DYNLL1 ECHS1 EDEM3 EGR4 EHD3 ESD ESRRB FABP5 FBLN1 FOXQ1 FZD10 GABARAP GATA2 GLIPR1 GMNN GNG12 GPR87 GRIK3 H4C2 HMMR HS3ST1 HSD11B2 HTR2B ID4 IDI1 IER2 IFI16 IFNGR1 IGFBP4 IL10RB IL6R KMT5A KNTC1 LTA4H LY6E MAPRE1 MC1R MCL1 MET MOCOS MPZL1 MRPS31 MSN MT-ND4 MVP MYO7B MYOF MYOG NDUFA5 NDUFV3 NID2 NOTCH1 NTHL1 OLFML3 OSGIN1 PAFAH1B3 PCOLCE PDLIM7 PIGP PMM1 PNPO POLR2L POU2F3 PPP2R1B PRDX1 PSMD7 PSMD9 PTP4A2 PTPRC PTPRR RGMA RGS1 RPL26 RPL38 RPL5 RPS12 RPS3 SAR1A SCN1B SELENOH SELENOS SERPINB2 SERPINH1 SHE SKIC3 SLC13A3 SLC35E1 SLC38A1 SLC6A6 SMAD2 SMIM3 SPRY2 STIL TFDP1 TGFBR2 TINAGL1 TRAF1 TYMS UBL5 VLDLR ZIC1
Column: pnas.2322203121.sd15.xlsx-Sheet1-Unnamed_107

Genes (139): ACADL ACVR1B ADD1 AK1 ANKRA2 ANPEP ARHGDIB ARPC5 ATP5IF1 B9D1 BCAM BCAP31 BCAT2 CAVIN1 CCN1 CD44 CD74 CDO1 CEBPG CH25H CLDN4 COQ8A CTNNB1 CTSD CXCL1 CYP4F11 DCTPP1 DNAJC3 DUSP9 ELAVL3 ELK3 EREG ESPL1 ETNK1 FARSA FBXO31 FGL2 FXYD5 GADD45A GAPDH GAS6 GATA3 GJA9 GLUL GPX8 GRM7 GTF2A2 HINT1 HOOK3 HOXB4 IFITM2 IFT20 IGFBP2 IL13 ILK ITGA2 JUN KEAP1 LMCD1 LMO4 LRRFIP1 LTF LY6E LYAR M6PR MAP1A MAP1LC3A MELTF MFAP2 MIA MICB MRAS MRPS12 MRPS6 MT-ND5 MYCBP MYCN NAGK NAP1L5 NEIL3 NOTCH2 NPM3 NTS OSGIN1 P2RX4 PAPSS2 PAQR5 PARP2 PARVB PCM1 PDZK1IP1 PHB2 PIK3R3 PLET1 PPDPF PPIA PSMA1 PSMA7 PSMC6 PSMD10 PSMD8 RAB3IP RAPGEF3 RASL11B RBBP8 REG3G RETN RNF24 RPL22 RPL36A RPL5 RPL6 RPS10 RPS2 RPS4X SEH1L SERINC3 SERPINE2 SMARCA5 SNRPG SOD3 SOST SRC SUB1 TAMALIN TDO2 TECR TGFB1I1 TIMP4 TJP1 TMEM108 TOR1AIP2 TRA2B TUBB2A UBE2L6 UQCRQ VEGFA WNT1 ZIC2
Column: pnas.2322203121.sd15.xlsx-Sheet1-Unnamed_108

Genes (141): ABCA5 ADD3 ADH5 ADM AGL ANXA9 ARHGAP45 ASB11 BANF1 BSG CASP2 CASP7 CCN1 CD24 CD2AP CD68 CLDN4 COL4A2 CPN1 CRLF2 CXCL10 CXCL14 CYP4F2 DAB2 DCXR DDB1 DECR1 DNAJC3 DUSP12 DYNC1I2 EIF4EBP1 ELF4 ENG EPHA2 EPSTI1 EZR FAM161A FAM163A FAM216A FAM3D FKBP4 FKBP6 FTCD FUS GATA1 GATA4 GRIA2 GSC2 GSTT4 GUSB HBEGF HCFC1R1 HNF1A HPN HRAS HSPA1A HSPA8 HVCN1 IGFBP2 IGFBP6 IL17C INPP4A ITGA10 ITPKB KCNJ16 KLF4 LMO4 MAFF MAP1LC3A MAP2K3 MAPK8 MATK MGST1 MIF MKLN1 MMP9 MRPL42 MSL2 MT2A MYBL2 MYO5B NBR1 NCOA2 NDUFA1 NDUFB9 NIPSNAP3A NPNT NR3C1 OAZ2 OLFML3 OSMR OSTF1 P3H1 PCNA PFN2 PHLDA2 PLD3 PNRC1 PSMC6 PSMD11 PSMD9 PTGFRN PTPRM RAE1 RANBP1 REG4 RPL22L1 RPL36A RPS26 RPS29 RTF1 SCD5 SDHA SERPINH1 SLC22A1 SLC5A5 SMC3 SNX5 SON SPRR1A SPRY4 SRSF11 SRXN1 SUN2 SYVN1 TAGLN TARS1 TCEAL9 THEM4 TIMM17A TMEM100 TMEM151A TMEM167A TNF TNFSF15 TNNI3 TXNIP VEGFB WEE1 ZFP36 ZIC3
Column: pnas.2322203121.sd15.xlsx-Sheet1-Unnamed_109

Genes (142): ACO2 ADD2 AGFG1 ANAPC13 ANAPC5 ASCL2 ATP2A2 BAIAP2 BBS4 BCKDHA BRAF CAPZA2 CAV1 CCN1 CDK4 CDKN1A CDT1 CHCHD10 CKB CLDN3 CLGN CLU COL18A1 CPE CREG1 CTH CXCL11 CXCL16 CYRIB DDOST DDX39A DEGS1 DKK1 EDF1 EGFR EMX1 ENO3 EP300 EXOC4 EXOSC10 FAM169A FBXO43 FCER1G FDPS FGF22 FGFBP1 FGFR2 FOXP1 FTL GATA6 GFRA1 GSAP GSTM1 GTF2E2 GUCY1A1 H2BC12 HSPB1 HSPE1 ICAM1 IFITM2 IFNK IFT20 IK IL18RAP INTS6L ITGA2 KCNIP2 KDELR1 KLF6 LMO4 LSM2 MAD2L1 MAGED2 MAGI2 MAGOH MAP1LC3B ME1 MID1IP1 MMD MME MSRB2 MST1R MYCBP MYL3 NDN NEU1 NFX1 NKAIN1 NR0B2 NSMF NTN1 ORC1 ORMDL3 PCLAF PCSK1N PDE10A PFKL PIAS1 PLTP PRDX2 PRKN PSMD12 PTGS1 PTPRF RAD51C RAMP3 RIT1 RNASE4 RNASEH2A RPL11 RPL4 RPS16 RUVBL2 SCD5 SCPEP1 SDC1 SEC11C SEMA4D SMARCE1 SMURF1 SOX9 SPC24 SPRYD4 STC2 STMN1 SUCLA2 SUCLG2 SULT2B1 TESC TMEM150A TNFRSF1A TNNT3 TOR1AIP2 TP63 TRIB3 TROAP TSC22D1 TSPO UQCR11 UROD USP7 VEGFC
Column: pnas.2322203121.sd15.xlsx-Sheet1-Unnamed_110

Genes (144): ACADVL ANAPC7 ANXA4 ARHGEF6 ARL4A ASF1B ATP1A2 ATP1B1 ATP5MC3 ATP6V0B BEX2 BMP2K CALM1 CAPG CCN1 CCNF CD9 CDC7 CHCHD10 CIMIP4 CLDN3 CLDN7 CLU COL4A4 COQ3 COX4I1 CPOX CTNNB1 CTSD CXCL12 CYP24A1 DCBLD2 DCXR DDIT4 DDT DEK DLG1 EEF2 EMX2 ENPP4 ENPP5 EPCAM FAM120A FARP1 G3BP2 GABARAPL2 GADD45B GBX2 GOLGA7B GOT2 GPC4 GSN GUCY2D HAGH HMGN1 HMGN2 HSF2 IDE IER3 IFITM3 IL15RA IL16 IL1A ILF2 ITGA11 ITGA6 ITGB4 KAT6A KLF6 MED10 MEF2A MMP14 MPO MSMO1 MSX1 MTF1 MXRA7 MYL12A MYL7 NBL1 NDUFA13 NEO1 NFIL3 NOP10 NQO2 NR4A3 NTN3 OASL PAFAH1B3 PAK1 PAQR8 PARP2 PCLO PDCD1LG2 PDE4B PFN1 PHF8 PLA2G4A PLCB2 PMAIP1 PRXL2A PSMA7 PSMB9 PSMD10 PSMD13 PTMA RAC1 RAD52 RCHY1 RGS11 RHOH RPL30 RPLP0 RUVBL1 SAMHD1 SDC2 SERBP1 SKP2 SMAD3 SNRPD3 SOAT2 SPRY2 SREBF1 SRM SRP9 SSR2 TBCB TENT4A TENT5A TFCP2L1 TLE5 TMEM174 TMEM37 TMOD2 TNFAIP3 TP53 TRIM55 TSC2 UBA2 UBA52 UQCRFS1 VSIR WNT7A ZEB2
Column: pnas.2322203121.sd15.xlsx-Sheet1-Unnamed_111

Genes (147): ABHD12 ACE ACKR5 ACTG1 ADCY6 AGPAT4 ANAPC11 ANKRD2 ANP32B ASS1 ATP5F1C AVPI1 BHLHE40 BIN2 BMP2 BPGM BTG3 CCL4 CCN1 CD40 CD44 CD48 CD82 CDC45 CENPM CFP CNTN2 COL1A1 COPE COX7C COX8A CUL3 CXCL13 CYP26A1 DCN DDB1 DDX39B DLAT DOCK10 DPP4 DYNC1I2 EEF1G EIF4G2 EIF5B EN1 ENTPD1 ERP29 ETFA EXOC2 FABP1 FAM178B FGF2 FLNA FTH1 GADD45G GDNF GK2 GLRX2 GNG11 GRM8 GSK3B GSTM1 H2BC21 H2BC3 HBA1 HMOX1 HOPX HOXB13 HSPA1L ID2 IDUA IL1RAP IL6ST ILF3 INPP4B JUNB KANK1 KCNA6 KRT7 LDHB MAGOH MLLT10 MRPS6 MSN MT-ND4 MTHFD1 MYO3A MYO5B NABP1 NARS1 NDRG4 NFATC2 NFKB2 NFKBIA NME1 NPC2 NRF1 NSDHL NTN4 OAZ2 OXT PCBP4 PCDH1 PDE6G PIAS2 PML PPM1G PSMD11 PSME1 PYCARD RAB3B RHOA RPIA RPL23A RPLP2 RPN2 RPS15 SDC3 SELENOH SERPINF1 SGCD SLC37A4 SLC3A1 SMIM22 SMS SOCS1 SSR2 SVIL SWI5 TANK TCEAL5 TCEAL8 TFCP2L1 TIPARP TMEM160 TMEM45B TPM2 TRAF2 TRIB3 TUBA1B TUFT1 UBA52 UBB VAMP3 VAV1 WSB1 ZYX
Column: pnas.2322203121.sd15.xlsx-Sheet1-Unnamed_112

Genes (147): ACP2 ACTB ACTR3 AKT2 ALCAM ALDOA ARHGAP10 ARHGAP9 ARL6IP1 ATF3 ATP1A1 ATP5IF1 ATP6V1H BIRC5 BTG2 CAPG CAPZB CASP6 CAT CBR3 CCL3 CD302 CD37 CD40LG CD63 CDC7 CDK1 CDK4 CGREF1 CITED4 CKS1B CLCN3 COX7A2 CUL7 CXCL14 CXCR6 CYP26B1 CYP4B1 DDR1 DLG4 DUSP2 EIF4G3 EN2 ENO1 ENTPD2 FAM162A FAM171B FAM185A FGFR1 FHL1 GBP7 GFI1 GINS2 GPR83 GPRC5A GPX4 GRHPR GYG1 HADHB HBA2 HCCS HEXA HMGB2 HNRNPD HOXD11 HR HSP90AA1 HSPA8 IFIH1 IFIT2 IL20 INHBA INHBB KCND1 KLHDC8B LAMP1 LGALS9 LOXL2 LSR LZTS1 MAN2A1 MAPK14 MCM8 MEAK7 MST1 MT-ND2 MVD MYB MYCBP MYOM1 MYRIP NCKAP1 NDUFB10 NDUFB11 NGEF NIN NME1 NPM1 NR0B2 NTN5 NTSR1 PAIP1 PAX7 PDCD2 PDCD5 PDE6H PDPK1 PLOD1 PMP22 PPID PRKACA PSMB6 PSMD12 PSME2 PSPH PTCH1 PTTG1IP RAD17 RAD51C RPL14 RPL4 SCHIP1 SDC4 SFN SH2B3 SMC3 SPRY1 SREK1IP1 SRI SRSF3 SSR2 SULF1 TGM2 TNFAIP3 TPD52 TRABD TRAFD1 TSKU TUBA1B TXN UBC UPK3B WAS WDR1 WNT7B XBP1 YWHAB
Column: pnas.2322203121.sd15.xlsx-Sheet1-Unnamed_113

Genes (136): ABCD2 ADAMTS1 ANGPTL4 ATP5PO ATXN7L3B BANF1 BCL2L2 BEX1 BEX4 BTG2 CBX5 CD81 CDC42BPA CFH CFL1 CHRNA5 CNN3 CNTNAP1 COL4A2 CRACR2B CUL1 CXCL16 CYP26C1 DCTN3 DDAH1 DEPTOR DGKA DGUOK DNAJB1 E2F2 ELF3 EOMES EPAS1 EPB41L4B EXOSC8 FBL FBXW11 FGFR2 GFRA1 GLCE GNG2 GPX3 GSTM5 GSTZ1 H1-0 H2BC12 HKDC1 HOGA1 HOMER2 IL18 IL5 IL7 IMPG2 ITGA6 ITGAL ITGB3 ITM2A JARID2 LAMA2 LEPR LIMCH1 LMO4 LSM7 MACROH2A2 MATN3 MBNL1 MRPS6 MT-ND1 MTHFR MYO1G NAA16 NALF2 NBL1 NDUFB2 NEDD8 NGF NHERF4 NME1 NOL12 NR4A1 NRG1 NTHL1 NTNG1 OAS2 PDE9A PDIA5 PDK1 PDX1 PGK1 PLK1 PLPP3 PPIC PPM1B PRDX5 PRSS23 PSEN1 PSMD13 RAB3IL1 RABIF RCAN2 REC8 REEP1 RNF128 RPS14 RPS27A RTN1 SCP2 SDC2 SDF2L1 SEC62 SELPLG SEMA3A SERBP1 SHLD2 SLC16A6 SLC1A2 SLC38A2 SMAGP SOCS3 SON SPC25 SSR3 TCEAL8 THBS1 TJP1 TLE4 TMEM52 TPD52 TRIB1 TUBA1B VAMP8 VAT1 VIM WDR12 XBP1 ZFHX3
Column: pnas.2322203121.sd15.xlsx-Sheet1-Unnamed_114

Genes (136): ABCD3 ACE ADAM9 ALDH7A1 ALDOA ARAF ARHGEF12 ARL6IP1 ATF4 BASP1 BTG3 CCNA2 CD40 CD48 CD52 CDKN1A CIDEA COPB2 COX7A2 CSTF2 CXCL17 CXCL8 CYP26B1 CYP27B1 DCAKD DCXR DENND2B DGKB DYNLL2 E2F1 EFHD2 EPHA4 ERBB2 F2RL1 FAM110A FANCD2 FBXW7 FDX1 FEZ2 FHIT FYN G6PC1 GHR GP1BA GSTP1 H1-0 H2BC21 HAGH HCK HEBP1 HEXA HHEX HIGD2A IFIT1 IRX6 ITGB4 ITM2B JUP KLRD1 LCP2 LGALS3 LMNA LY6E MAP1LC3B MAT2A MSN MUC1 MYC MYL12A MYL9 NABP1 NAT8 NCAM2 NDUFV2 NEUROD2 NINJ1 NMT2 NPM1 NPTX2 NRIP2 NTNG2 OAF OBSL1 OSTF1 PACSIN3 PDGFA PDGFRB PFAS PFKFB1 PHB2 PLIN5 POLA1 POLL PRDX2 PRDX6 PSME1 PTHLH RAN REPS2 RFC1 RGS19 RNF128 RPL13 RPL23 RPLP1 RSU1 SCCPDH SELENOK SELENOS SEMA3B SERINC3 SNX1 SPC24 SRC STAM2 SWI5 TAOK1 THY1 TIMP3 TLCD1 TMEM176A TSPAN6 TUBB TUBB2A UBB UBC UBE2L6 UBXN1 UFM1 VDR VNN1 VWA5A WNT8A YWHAB ZFPL1 ZNF423
Column: pnas.2322203121.sd15.xlsx-Sheet1-Unnamed_115

Genes (136): ABAT ACSL4 ACTN4 AMD1 ANXA1 ANXA10 ANXA5 ARHGAP10 ATP6V1C1 ATRX ATXN7L3B BGN BMP4 CAVIN1 CCNA1 CCNG1 CD82 CKAP4 CKS1B CNN3 COPE CP CPQ CTSH CUL2 CXCL2 DACH1 DDC DESI1 DGKD DSC2 EGR1 EIF1 EIF1B EIF4E2 EPHA5 ERBB3 FASTKD1 FKBP1B FOXK2 FRAT2 GAL GHR GHSR GLG1 GLUL GPX8 GSTM1 HADHA HDLBP HPCAL4 ID1 IDI1 IFRD1 IGF2 IGSF6 IL9 IRF1 ISM2 JUNB KCNN2 KDM7A LDHA LIMD2 LMCD1 MBNL1 MNX1 MYCL NDRG4 NDUFA5 NDUFA7 NDUFB6 NDUFC1 NECAB1 NF1 NIN NT5DC2 OIT3 PAFAH2 PAK1 PAPSS2 PARG PCDH1 PDGFB PDIA5 PIK3CB PKIG PLS1 PLSCR3 POLD1 POLD2 POMP POU4F2 PPA1 PRDX2 PRDX4 PRDX6 PRSS23 PSME2 PTEN PTPRC RAD21 RAP1B RARS1 RCN2 RGS11 RPL17 RPL23A RPS21 RPS4X S100A1 SELENOH SELP SEMA3C SIRT1 SLC22A12 SLC6A8 SMAD5 SSBP4 SSR3 TAGLN2 TAPBP TGFBR3 TM4SF1 TMEM59 TMOD2 TPD52L1 TRIP13 UCHL1 UCHL5 UQCR10 VASP VAT1 WDR47 WNT8B ZG16
Column: pnas.2322203121.sd15.xlsx-Sheet1-Unnamed_116

Genes (145): AADAT ACE2 ACMSD ACOX3 AQP3 AREG ASH2L ATF4 ATP6V1C1 BCL6 BTG2 BZW1 CALU CAPG CASP3 CBX1 CCN4 CCNB1 CD44 CD46 CD47 CD63 CDC14B CDH15 CDK4 CLDN3 COL4A1 COMMD3 CPEB3 CTSD CUL3 CXCL3 DACH2 DDX5 DGKE DNAJB1 DSCC1 DUSP5 EBP ECH1 EIF4E EPHB1 ERBB4 ERH ETFB FABP3 FBL FBLN2 FERMT1 FMO2 FOS FOSB FOXO1 GJB2 GLIPR2 GNGT2 GRINA H2AJ HACD1 HLX HMGB2 HS6ST2 HTR5A IER3 IFI30 ILF2 IRAK2 ISYNA1 ITGB5 KALRN KCND3 KDR KLF2 LLGL2 LY6E LYPD1 MCM3 MCM7 MCRIP2 MFAP2 MORF4L2 MPG MTAP MYH7B NCAM1 NDUFB5 NEK10 NID1 NLRX1 NRROS OAS1 OPTN ORMDL3 OTOG P3H1 PARM1 PCDHB5 PCM1 PDLIM3 PGF PKIA PLCB3 POLD2 PPP1R15A PRKCSH PSAP PSMB7 PTPN18 RANGAP1 RGS16 RHOC RIPK1 RNF128 RNF4 RPL34 RPL4 RPN1 RPS21 RPS7 SEMA3D SERPINE2 SH2B2 SLC1A1 SLC2A1 SLC43A3 SLIT2 SNRPG SOCS4 SOX10 SQSTM1 ST3GAL5 STARD10 STC1 TCEAL1 TLR2 TMEM256 TPRG1L TSPAN13 TUSC3 TXNIP VMA12 WDR1 WNT2 XKR7 ZCRB1
Column: pnas.2322203121.sd15.xlsx-Sheet1-Unnamed_117

Genes (145): AARS1 ALDH1A1 APLP1 ARL3 ARPP19 ATP1B1 ATP6V1G1 BAG1 BEX4 BID BMPR2 CALR CASP6 CCND2 CD302 CD36 CDH1 CDK1 CDK5RAP3 CHMP1A CISD1 CLDN14 CXCL5 DCLK2 DGKG DLC1 DUT ELF3 EMC6 ENO1 EPHB3 EREG ERRFI1 ETS2 FAU FBXO15 FOXO3 FTH1 FUCA1 G0S2 GLIPR1 GNS GPM6B HCLS1 HMX2 HSPA1A HSPA8 IDO1 ILF3 IMMT ITGA2 KCNH7 KIF11 KLF6 KLF7 KRT18 KRT31 KTN1 LSP1 LYST MAOB MARF1 MCM5 MIB1 MTMR10 NBN NDUFA13 NDUFA6 NDUFB10 NFE2L3 NMT1 NR4A3 NTAQ1 NTSR1 NUP155 OAF OCLN ODC1 OLR1 OTOL1 PCNA PDE10A PECAM1 PGM1 PHAX PIK3CA PKM PLCL1 PMAIP1 POLE PPP1CB PRDM4 PRRX1 PSMA5 PTN PTPRE PYCARD RALBP1 RAP1GAP REEP6 RNF6 RPA1 RPL11 RPL19 RPL22L1 RPL23A RPL36AL RPL6 RPLP2 RPS25 RPS27 RTP4 S100A1 SAR1B SELENOP SEMA3E SET SHC4 SLAMF1 SLC29A1 SLC44A1 SMPDL3A SSR4 SULT1B1 SYNGR2 TALDO1 TCEAL9 TEKT1 TG TGFBR2 TIPIN TLE5 TMED10 TMEM278 TPP1 TSPAN3 TST TUBB TXNIP UBE2B UBE3B UPP1 VDAC1 WNT3 WT1
Column: pnas.2322203121.sd15.xlsx-Sheet1-Unnamed_118

Genes (138): ABI3 ACAA2 ASPDH ATP1A3 ATXN10 BEX4 CALM3 CASP7 CAVIN3 CBFA2T2 CCND3 CDK4 CERS2 CFH CFP CLDN10 CLDN9 COPS7A COPS9 COPZ2 COX7A2L CTNS CTSB CUL4A CXCL16 CXCL6 DCC DEPDC1 DGKH DHRS7 DKC1 DNAJB11 EEF1G EFEMP2 EPS8 ETS1 EXOSC9 EZR FBLN1 FBXO47 FBXO6 FMC1 FOXA2 FRK FSTL1 FUS GNAI3 GREB1 HAT1 HINT1 HSPA14 HSPE1 HSPH1 ICMT IL2RG INSM1 ISG15 ITGB3 ITGB6 JAK2 KCNN4 KPNA3 LCK MDH1 MGST3 MMP17 MMP7 MRPL42 NDUFAF7 NDUFB4 NEDD8 NF2 NFIA NUCLEOLIN NUP58 OGN OLFM1 OLR1 OSTC PAPLN PAPOLA PCYT2 PDK3 PEG3 PFN2 PGLYRP1 PGP PHC1 PICK1 PIK3CB PIM1 PLAC8 PLAU PLOD1 PLPP1 PLSCR1 PLSCR2 PMS2 POLA1 POLE2 PON3 PRLHR PSMB2 PSMC6 PTGFR PTPRJ RAB3D RAMP1 RBMS1 RCN3 RHOB RIPK4 RPA2 RPL10 RPL24 RPL35A RPL8 RPLP2 RPS14 RPS27A RPS5 RTN3 SEC61G SEMA3F SGCE SLC26A6 SNRPD3 SOD2 STK16 TNFRSF12A TWIST1 UBE2B USP1 VIM VKORC1 WIPF1 WIPI1 WNT5A
Column: pnas.2322203121.sd15.xlsx-Sheet1-Unnamed_119

Genes (137): ACADM ACOX1 ADAMTS2 ADH5 AFF1 AGO4 ALDH1B1 AMOTL1 APEX1 AREG ATP2C1 ATP5PD B3GALT4 BAX BCL2L1 BTG1 C9 CACNA1A CADM1 CALM1 CASP8 CCNE1 CLVS1 CMTM3 COL15A1 COL6A3 CRIP1 CTHRC1 CUL4B CXCL9 DCHS2 DCK DCXR DGKI DOCK1 DUSP26 DUSP6 EIF3K EIF4EBP1 ERBB4 ERCC6L ETS1 EYS FBXO5 FDXR FMOD FURIN FXYD5 FZD2 GLRX5 GNAI1 GPR12 GSTM5 GUSB HEBP1 HIF1A IFT140 IFT43 INSR KLF2 KLHL11 KLK8 KRT8 LAMA4 LAT2 LPL MAP1LC3A MAP3K5 MAPRE1 MCM5 MOB3C NDUFA13 NEFM NFE2L1 NOX3 NPM1 NR1I4 NR3C1 NREP NUDT10 NUP93 ONECUT1 OXT PARP2 PCDH7 PCOLCE PDK1 PDZD11 PERP PHF1 PIM1 PNN POSTN PPFIBP2 PPIA PRDX5 PSME1 RAD54B RAMP3 RBBP4 RBBP7 RFLNB RHOT2 RNF123 RPA3 RPL22 RPL26 RPL36 RPL38 RPL6 RPS21 SDC2 SEMA3G SET SLC16A1 SMIM14 SPINK1 SPRR2D SSH2 STMN1 SUCLG1 TDRD7 TECR TPD52 TPI1 TSC22D1 TSC22D4 TSPAN3 TYRO3 UCP2 UQCR10 VAMP8 VBP1 WNT6 YIF1B YTHDC1 ZDBF2
Column: pnas.2322203121.sd15.xlsx-Sheet1-Unnamed_120

Genes (133): ADH5 AFF1 AHR ANAPC2 ARHGEF9 BAMBI BANF1 BEX3 CASP9 CCNH CCNT1 CD200 CDK1 CDKN2C CFL2 CGA CHCHD2 CHMP2A CLDN14 CNIH2 COTL1 COX7B CPB2 CRAT CRP CTNNB1 CTSB CXCR1 CYLD CYSTM1 DDAH1 DGKK DNPEP DUSP5 EFEMP1 EIF4A3 ELL2 EMP1 ERG ERO1A ERRFI1 ETFDH EZH2 FDX2 FGD1 FN1 FSHB GADD45GIP1 GALK2 GAS6 GCHFR GGT1 GMPPB GPX1 HIF1A HMOX1 HSPB8 ID2 IER3 ITGB3 ITGB7 ITK JUN KLHL42 KLK10 KLRG1 KRT19 LASP1 LGMN LSR LY6S MCM6 MFSD1 MGST3 MLNR MT-CO1 MT-ND2 MTMR10 NAGK NCBP1 NDUFA1 NDUFB4 NINJ1 NIT1 NMT1 NOXO1 NSDHL P2RY2 PABPC1 PCDHA10 PCOLCE2 PDAP1 PDIA5 PFDN2 PFKP PHIP PIK3CB PIK3CD PODXL POU2F1 PPP1R11 PPP2CB PTPN6 QKI RAB8A RALA RGS2 RPL37 RPS27A RPS5 RRM2 RTF1 SDHB SEMA4A SH3GLB1 SMIM22 STARD10 STAT1 TCP11 THYN1 TKT TLX1 TPT1 TRIM24 TXN TXNL1 UBE2O VDR VIM VKORC1 VMP1 YIF1A YPEL3
Column: pnas.2322203121.sd15.xlsx-Sheet1-Unnamed_121

Genes (135): ABCC2 ABLIM1 ACTR3 ADIPOR2 APOC1 AQP5 ARHGAP45 ARL6IP5 ASAH1 ATP5F1D BLMH BMP7 CALM1 CASP8 CD24 CD53 CD9 CDKN1A CDKN1B CISD1 CLDN9 CLIP1 COQ5 CST3 CTSD CTSL CXCR2 DGKG DGKQ DHCR24 DLL3 DMPK DUT EIF4E3 ELOB ELP1 EPB41L3 ETFA F10 F11R FANCL FGGY GANC GEM GMPR GPX4 GRIA2 GRM8 GSTM2 HADHA HESX1 HMGCS1 HNRNPM HSP90B1 IDUA IMPDH2 IRF2 ITGAV ITPR1 KLF7 KNG1 KRTCAP2 LEF1 LFNG LIF LPL METTL1 MYC NCAPD2 NCR1 NDUFB4 NDUFC1 NFKB1 NLGN2 NME1 NMI NUP58 OSMR P2RY2 PAXIP1 PBDC1 PCOLCE PCP2 PDC PDLIM1 PDZRN3 PECAM1 PI16 PKMYT1 PLAGL1 PLAT PLOD3 PNISR POLE2 POSTN PPARG PPP2CB PRELID1 PRKAR1A PSMA1 PTGR1 PTPA RAB3GAP1 RBP2 RELN RPLP0 RPN1 RPS28 RPS29 RSU1 S100A11 S100A13 SEMA4B SGCA SLC13A1 SLC25A5 SLC2A1 SLC38A2 SPCS2 STK24 TAX1BP1 TECR TFAP2C TGFB1 TIMM8B TLX2 TMEM123 TMEM98 TMSB4X TNFSF11 U2AF1 UBA5 ZBTB10 ZWILCH ZWINT
Column: pnas.2322203121.sd15.xlsx-Sheet1-Unnamed_122

Genes (135): ABCE1 ACSL4 ADH5 AHCYL1 ALCAM ALKBH1 ANAPC4 ANKRD1 ANXA5 APAF1 ATP5F1A ATP5MC3 ATP5ME ATP5PB ATRX BCAM BLVRB BRS3 BTG1 C1QBP CCNE2 CD82 CDK2AP2 CELA1 CEP192 CFD CLDN3 COX20 CTSC CXCR3 DCTPP1 DDIT4 DGKI DGKZ DYNLL1 ETS2 EYA2 F11 FARP1 FKBP4 FKBP6 FYN GART GAS1 GGH GIPC2 GPAT4 GPX4 GRID1 GSR GSTT1 HILPDA HOXB1 HPN HSPA1A IER5 IFI30 IFITM1 IGSF1 ITGB1 ITPR3 KCNN4 KRT1 KRT23 LAMA4 LCP1 LGR6 LIFR LRRC17 MAGED1 MAP4K1 MFAP1 MFGE8 MGLL MORF4L2 MRPS11 MYH11 NAV3 NDUFA10 NSDHL NUP153 PA2G4 PAG1 PARK7 PDCD5 PDHX PDIA6 PDYN PHGR1 PHOSPHO2 PIGQ PJA1 PLAAT3 PLAT PLAUR PLEKHA5 PLPP3 POLR2J POU5F1 PPAN PPAT PPP2CA PPP2R2C PSMC4 PSMD8 PTMS PTPN18 PTTG1 PXDN RAP1B RHOG RPL17 RPL27 RPL3 RPL37 RPS21 RPS5 SEC13 SEMA4C SPACA3 SPINT2 ST8SIA6 STRBP TCF19 TMEM176A TNFAIP1 TNNI3 TPPP3 TRAF6 TSPAN3 VAMP8 VWA5A WWP1 XBP1 YWHAH
Column: pnas.2322203121.sd15.xlsx-Sheet1-Unnamed_123

Paper: PMC11252802 (part 8 of 16)
